Paper: PMC3814316
Gene lists read by software from the paper's tables and supplementary files (Rummagene). Names were converted to human gene symbols, whatever the organism studied; row order is not kept.

Column: pgen.1003911.s006.xls-ID_genes_human_and_fly-Table_S1A
Caption: **Table S1A**  Data tables RNAi ID screen and results. (A) Human ID genes, proposed disease mechanism (see Materials and Methods), corresponding fly orthologs and transformant identities (order numbers) of the vdrc UAS-RNAi lines utilized per gene. (B) Main table listing identified phenotype information for all investigated RNAi lines, including phenotypes acquired in all performed primary and secondary assays as listed in Figure 1a (lethality, phototaxis, external morphology, ERG, histology upon GMR-mediated knockdown), and lethality upon panneuronal knockdown. (C) Phenotype groups. ID genes sorted by their phenotypes. Note that a gene is assigned to multiple phenotype groups when presenting with multiple phenotypes.(XLS)  Click here for additional data file
Genes (246): ABCD1, ABHD5, ACSL4, ACVR1, ADSL, AFF2, AHCY, AK1, ALDH18A1, ALDH5A1, ALG1, ALG12, ALG2, ALG6, ALG9, AMT, ANO10, AP1S1, AP1S2, AP3B1, APTX, ARFGEF2, ARL13B, ARL6, ARX, ASL, ASPM, ATP1A2, ATP2A2, ATP6V0A2, ATR, AUH, B3GLCT, B4GALT7, BBS1, BBS4, BBS5, BBS9, BCOR, BLM, BOD1, BRAF, BRWD3, CA2, CACNA1C, CASK, CBS, CC2D1A, CC2D2A, CDK5RAP2, CEP290, CHD7, CNTNAP2, COG1, COG7, COG8, COQ2, COQ8A, COX10, COX15, CPAP, CRBN, CREBBP, CTDP1, CUL4B, CYB5R3, D2HGDH, DARS2, DBT, DIP2B, DKC1, DLD, DLG3, DMD, DNAJC19, DPAGT1, DPM1, DPYD, DYM, EMX2, EP300, ERCC5, ESCO2, FKRP, FLNA, FMR1, FOXG1, FUCA1, GAD1, GALE, GALT, GCH1, GCSH, GDI1, GK, GLDC, GLI2, GNAS, GNPAT, GPC3, GPHN, GRIA3, GRIK2, HCCS, HLCS, HOXA1, HPD, HRAS, HSD17B10, IDS, IKBKG, INPP5E, IQSEC2, KCNK9, KDM5C, KIFBP, KRAS, L1CAM, L2HGDH, LAMA2, LAMP2, LIG4, MAGT1, MANBA, MAP2K1, MAP2K2, MAT1A, MCCC2, MCOLN1, MED12, MGAT2, MMADHC, MOCS2, MPDU1, MPLKIP, MTRR, MVK, MYCN, MYO5A, NBN, NDUFA11, NDUFS1, NDUFS2, NDUFS3, NDUFS4, NDUFS8, NF1, NKX2-1, NLGN3, NLGN4X, NRXN1, NSD1, NTRK1, OCRL, OPHN1, PAFAH1B1, PAK3, PANK2, PCNT, PDSS1, PDSS2, PEPD, PEX1, PEX10, PEX12, PEX13, PEX6, PEX7, PHGDH, PIGV, PMM2, PNP, POMT2, PORCN, PPOX, PQBP1, PRPS1, PTEN, PTPN11, PUS1, PYCR1, RAB39B, RAB3GAP1, RAB3GAP2, RAF1, RAI1, RBM28, RFT1, RNASEH2A, RNASEH2B, RNASEH2C, RPL10, RPS6KA3, SALL1, SATB2, SCO2, SETBP1, SHANK3, SHH, SHOC2, SHROOM4, SIL1, SLC16A2, SLC17A5, SLC25A22, SLC2A1, SLC35C1, SMC1A, SMC3, SMPD1, SMS, SNAP29, SOS1, SPRED1, SUOX, SURF1, SYN1, SYNGAP1, TAT, TBCE, TCF4, TGFBR1, TGFBR2, THRB, TIMM8A, TMEM67, TPI1, TREX1, TSC1, TSC2, TTC8, TUBA1A, TUBB2B, TUSC3, UBE2A, UBE3A, UBR1, UPB1, UPF3B, VLDLR, VPS13B, XPA, ZC3H14, ZDHHC9, ZEB2, ZIC2

Column: pgen.1003911.s006.xls-RNAi_lines_and_phenotypes-Unnamed_3
Genes (241): ABCD1, ABHD5, ACSL4, ACVR1, ADSL, AFF2, AHCY, AK1, ALDH18A1, ALDH5A1, ALG1, ALG12, ALG2, ALG6, ALG9, AMT, ANO10, AP3B1, APTX, ARFGEF2, ARHGEF6, ARL13B, ARL6, ARX, ASL, ASPM, ATP1A2, ATP2A2, ATP6V0A2, ATR, ATRX, AUH, B3GLCT, B4GALT7, BBS1, BBS4, BBS5, BBS9, BCOR, BLM, BOD1, BRWD3, CA2, CACNA1C, CASK, CBS, CC2D1A, CC2D2A, CDK5RAP2, CEP290, CHD7, CNTNAP2, COG1, COG7, COG8, COQ2, COQ8A, COX10, COX15, CPAP, CRBN, CTDP1, CUL4B, CYB5R3, D2HGDH, DARS2, DBT, DIP2B, DKC1, DLD, DLG3, DMD, DNAJC19, DPAGT1, DPM1, DPYD, DYM, EMX2, ERCC2, ERCC3, ERCC5, ESCO2, FKRP, FLNA, FMR1, FOXG1, FOXP2, FUCA1, GAD1, GALE, GALT, GCH1, GCSH, GDI1, GK, GLDC, GNAS, GNPAT, GPC3, GPHN, GRIA3, GRIK2, HCCS, HLCS, HOXA1, HPD, HSD17B10, IDS, IDUA, IKBKG, INPP5E, IQSEC2, KCNK9, KDM5C, KIFBP, L1CAM, L2HGDH, LAMA2, LAMP2, LIG4, MANBA, MAT1A, MCOLN1, MED12, MGAT2, MMADHC, MOCS2, MPDU1, MPLKIP, MTRR, MVK, MYCN, MYO5A, NBN, NDUFA11, NDUFS1, NDUFS2, NDUFS3, NDUFS4, NDUFS8, NF1, NKX2-1, NRXN1, NSD1, NTRK1, OCRL, OPHN1, PAFAH1B1, PAK3, PANK2, PCNT, PDSS1, PDSS2, PEPD, PEX1, PEX10, PEX12, PEX13, PEX5, PEX6, PEX7, PHGDH, PIGV, PLP1, PMM2, PNP, POMT2, PORCN, PPOX, PQBP1, PRPS1, PTEN, PTPN11, PUS1, PYCR1, RAB39B, RAB3GAP1, RAB3GAP2, RAI1, RBM28, RFT1, RNASEH2A, RNASEH2B, RNASEH2C, RPL10, RPS6KA3, SALL1, SATB2, SCO2, SETBP1, SHANK3, SHH, SHOC2, SHROOM4, SIL1, SLC12A6, SLC16A2, SLC17A5, SLC25A15, SLC25A22, SLC2A1, SLC35C1, SLC4A4, SMC1A, SMC3, SMPD1, SMS, SNAP29, SOS1, SPRED1, SUOX, SURF1, SYN1, SYNGAP1, TAT, TBCE, TCF4, TGFBR1, TGFBR2, THRB, TIMM8A, TMEM67, TPI1, TREX1, TSC1, TSC2, TTC8, TUBA1A, TUBB2B, UBE2A, UBE3A, UBR1, UPB1, UPF3B, VLDLR, VPS13B, XPA, ZC3H14, ZDHHC9, ZEB2, ZIC2

Column: pgen.1003911.s006.xls-Phenotype_groups-Unnamed_1
Genes (263): ABCD1, ABHD5, ACSL4, ACVR1, ADSL, AFF2, AHCY, AK1, ALDH18A1, ALDH3A2, ALDH5A1, ALG1, ALG12, ALG2, ALG6, ALG9, AMT, ANO10, AP1S1, AP1S2, AP3B1, APTX, ARFGEF2, ARHGEF6, ARL13B, ARL6, ARX, ASL, ASPM, ATP1A2, ATP2A2, ATP7A, ATR, ATRX, AUH, B3GLCT, B4GALT7, BBS1, BBS4, BBS5, BBS9, BCKDHA, BCKDHB, BCOR, BCS1L, BLM, BOD1, BRAF, BRWD3, BSCL2, CA2, CACNA1C, CASK, CBS, CC2D1A, CC2D2A, CDK5RAP2, CEP290, CHD7, CNTNAP2, COG1, COG7, COG8, COQ2, COQ8A, COX10, COX15, CPAP, CRBN, CREBBP, CTDP1, CUL4B, CYB5R3, D2HGDH, DARS2, DBT, DIP2B, DKC1, DLG3, DMD, DNAJC19, DPAGT1, DPM1, DPYD, DYM, EIF2AK3, EMX2, EP300, ERCC2, ERCC3, ERCC5, ESCO2, FGFR2, FGFR3, FKRP, FLNA, FMR1, FOXG1, FOXP1, FUCA1, GAD1, GALE, GALT, GCH1, GCSH, GDI1, GK, GLDC, GLI2, GLI3, GNAS, GNPAT, GPC3, GPHN, GRIA3, GRIK2, HLCS, HOXA1, HPD, HRAS, HSD17B10, IDS, IDUA, IKBKG, INPP5E, IQSEC2, KCNK9, KDM5C, KIFBP, KRAS, L1CAM, L2HGDH, LAMA2, LAMP2, LIG4, MAGT1, MANBA, MAP2K1, MAP2K2, MAT1A, MCCC1, MCCC2, MCOLN1, MED12, MGAT2, MMADHC, MOCS2, MPDU1, MPLKIP, MTRR, MVK, MYCN, MYO5A, NBN, NDUFA11, NDUFS1, NDUFS2, NDUFS3, NDUFS4, NDUFS8, NDUFV1, NF1, NLGN3, NLGN4X, NRXN1, NSD1, NTRK1, OCRL, OPHN1, PAFAH1B1, PAK3, PANK2, PC, PCNT, PDSS1, PDSS2, PEPD, PEX1, PEX10, PEX12, PEX13, PEX5, PEX6, PHGDH, PIGV, PLP1, PMM2, PNP, POMT2, PORCN, PPOX, PQBP1, PRPS1, PTEN, PTPN11, PUS1, PYCR1, RAB39B, RAB3GAP1, RAB3GAP2, RAF1, RAI1, RBM28, RFT1, RNASEH2A, RNASEH2B, RNASEH2C, RPS6KA3, SALL1, SATB2, SCO2, SETBP1, SHANK3, SHH, SHOC2, SHROOM4, SIL1, SLC12A6, SLC16A2, SLC17A5, SLC25A15, SLC25A22, SLC2A1, SLC35C1, SLC4A4, SMC1A, SMC3, SMPD1, SMS, SOS1, SPRED1, SUOX, SURF1, SYN1, SYNGAP1, TAT, TBCE, TCF4, TGFBR1, TGFBR2, THRB, TIMM8A, TMEM67, TPI1, TREX1, TSC1, TSC2, TTC8, TUBA1A, TUBB2B, TUSC3, UBE2A, UBE3A, UBR1, UPB1, UPF3B, VLDLR, VPS13B, XPA, ZC3H14, ZDHHC9, ZEB2, ZIC2

Column: pgen.1003911.s006.xls-Phenotype_groups-Unnamed_4
Genes (170): ABCD1, ABHD5, ACSL4, ACVR1, ADSL, AFF2, AHCY, AK1, ALDH18A1, ALDH3A2, ALDH5A1, ALG6, ALG9, AP1S1, AP1S2, AP3B1, APTX, ARFGEF2, ARX, ASL, ATP2A2, ATP6V0A2, ATP7A, ATR, ATRX, AUH, B3GLCT, BBS5, BCKDHB, BCOR, BOD1, BRAF, BSCL2, CA2, CACNA1C, CC2D1A, CC2D2A, CEP290, CHD7, CNTNAP2, COG7, COX15, CPAP, CTDP1, CUL4B, CYB5R3, D2HGDH, DARS2, DBT, DKC1, DLD, DMD, DPYD, DYM, EIF2AK3, ESCO2, FGFR2, FGFR3, FKRP, FLNA, FMR1, FUCA1, GAD1, GALE, GCH1, GCSH, GDI1, GK, GLI2, GLI3, GNPAT, GRIA3, GRIK2, HCCS, HLCS, HOXA1, HPD, HRAS, HSD17B10, IDS, IDUA, IKBKG, KIFBP, KRAS, L1CAM, L2HGDH, LAMA2, LAMP2, LIG4, MAGT1, MAP2K1, MAP2K2, MAT1A, MCOLN1, MED12, MPLKIP, MYCN, MYO5A, NBN, NDUFA11, NDUFS2, NDUFV1, NKX2-1, NSD1, NTRK1, OPHN1, PAFAH1B1, PAK3, PANK2, PC, PCNT, PEPD, PEX1, PEX13, PEX6, PEX7, PHGDH, PIGV, PNP, PPOX, PRPS1, PTEN, PTPN11, PUS1, PYCR1, RAB39B, RAB3GAP1, RAB3GAP2, RAF1, RBM28, RNASEH2A, RNASEH2B, RNASEH2C, RPL10, RPS6KA3, SALL1, SETBP1, SHANK3, SHH, SHOC2, SIL1, SLC12A6, SLC17A5, SLC2A1, SLC35C1, SLC4A4, SMC3, SMS, SNAP29, SOS1, SURF1, SYN1, SYNGAP1, TBCE, TCF4, TGFBR2, THRB, TMEM67, TREX1, TSC2, TUBA1A, TUBB2B, TUSC3, UBE2A, UBE3A, UBR1, UPF3B, VLDLR, ZEB2, ZIC2

Column: pgen.1003911.s009.doc-0-Gene_1
Caption: **Table S4**  Literature supporting the proposed novel functional connections between homotypic ID genes.(DOC)  Click here for additional data file
Genes (17): AP1S2, BRAF, CASK, CC2D2A, CEP290, FGFR2, FGFR3, GAD1, GLI2, KRAS, MYCN, NDUFS2, PEX6, PTEN, TSC2, UBE2A, UBR1

Column: pgen.1003911.s009.doc-0-Gene_2
Caption: **Table S4**  Literature supporting the proposed novel functional connections between homotypic ID genes.(DOC)  Click here for additional data file
Genes (21): ALDH5A1, BRAF, CC2D2A, DBT, DMD, GLI2, GLI3, GRIA3, GRIK2, KRAS, NDUFA11, NF1, PTEN, RPS6KA3, SLC2A1, SMC3, SOS1, TCF4, TGFBR2, TMEM67, UBE3A

Column: pgen.1003911.s010.xls-Sheet1-Unnamed_3
Caption: **Table S5**  Drosophila EMD-ID genes with known eye-related defects, extracted from Flybase.(XLS)  Click here for additional data file
Genes (33): AFF2, AP3B1, ATP6V0A2, CHD7, DMD, EP300, FMR1, GLI3, GNAS, HSD17B10, KRAS, LAMA2, MAP2K1, MCOLN1, MED12, MYCN, MYO5A, NF1, PAFAH1B1, PAK3, PANK2, PTEN, PTPN11, RAF1, RPS6KA3, SHH, SOS1, TCF4, TGFBR1, TGFBR2, TSC1, TSC2, UBE3A

Column: pgen.1003911.s008.doc-0-Gene_Symbol
Caption: **Table S3**  Identity of human EMD-ID and NED-ID gene orthologs among human Postsynaptic density proteins.(DOC)  Click here for additional data file
Genes (53): ABCD1, ACSL4, AHCY, AK1, ALDH3A2, ALDH5A1, AP1S1, AP3B1, ARFGEF2, ATP2A2, AUH, CA2, CASK, CC2D1A, CNTNAP2, DBT, DIP2B, DNAJC19, FLNA, GDI1, GK, GNAS, GNPAT, GPHN, GRIA3, IQSEC2, KRAS, L1CAM, MAP2K1, MAP2K2, MCCC2, MYO5A, NDUFS1, NDUFS2, NDUFS3, NDUFV1, NRXN1, PC, PHGDH, PLP1, PRPS1, PTPN11, RAB3GAP1, RAB3GAP2, SHANK3, SLC25A22, SLC2A1, SLC4A4, SYN1, SYNGAP1, TSC2, TUBA1A, TUBB2B

Column: pgen.1003911.s007.xls-Table_S2-Unnamed_2
Caption: **Table S2**  Novelty of functional and histological data on 25 Drosophila ID genes with phototaxis defects. Table S2 indicates previous reports on the role of the identified Drosophila ID genes in phototaxis, ERG or other electrophysiology experiments, and related findings in mammalian systems. The novelty of eye morphology defects (FlyBase) is also indicated. Note that, to the best of our knowledge, most findings are novel.(XLS)  Click here for additional data file
Genes (23): ARFGEF2, ATP6V0A2, DARS2, DLD, GCH1, HCCS, HPD, LAMA2, MAGT1, MCOLN1, NDUFS2, NKX2-1, PAFAH1B1, PEX7, PRPS1, RPL10, RPS6KA3, SETBP1, SNAP29, TBCE, TREX1, TUBA1A, TUSC3
